Gene lists read by software from the paper's tables and supplementary files (Rummagene). Names were converted to human gene symbols, whatever the organism studied; row order is not kept.

Genes (5): AMBRA1, BCAP31, FATE1, MFN2, PACS2
Column: BMRI2022-6459585.nxml--Related_proteins
Caption: are two important organelles in cells, which are closely linked in function and structure (**Table 1**)  Mitochondria-endoplasmic reticulum-related regulatory proteins and associated functionsFUNDC1-IP3R complexMFN2TOM40-TOM70IP3R-GRP75-VDAC1Sig-1RBAP31FATE1AMBRA1PACS-2

Paper: PMC9509228
